Paper: PMC8189424
Source: Rummagene, which extracts columns of genes from supplementary tables. Genes are given as human symbols even where the study used another organism, and not in the table's order.

Column: Data_Sheet_1.docx-2-Nearest_gene
Caption: 2017 AFgen Consortium (**Supplementary Table 1**)  Click here for additional data file
Genes (5): CPS1, MMUT, DPEP1, HNF1A, SLC17A3

Column: fgene-12-619536.nxml--Nearest_gene
Caption: SNPs (rs12921383, rs1801133, rs2851391, and rs957140) were dropped due to the linkage disequilibrium (Supplementary **Table 2**)  The characteristics of nine SNPs and their genetic associations with Hcy and AFMTHFRCUBNMTRCBSGTPB10MMACHCNOX4FUT2
Genes (7): MTHFR, NOX4, CBS, FUT2, MMACHC, MTR, CUBN
